Paper: PMC5397842
Gene lists read by software from the paper's tables and supplementary files (Rummagene). Names were converted to human gene symbols, whatever the organism studied; row order is not kept.

Column: srep46468.nxml--Formula
Caption: the range 22.0 ± 0.4 (F5) to 49.9 ± 0.9% (F7) as shown in **Table 2**  Characterization of different NP formulationsF1F2F3F4F5F6F7F8F9rhMBP
Genes (7): F9, F5, F2, ATP5PF, F8, F7, F3
